Paper: PMC10723794
Gene lists read by software from the paper's tables and supplementary files (Rummagene). Names were converted to human gene symbols, whatever the organism studied; row order is not kept.

Column: elife-89381-supp1.xlsx-primer_information-Supplementary_file_1_Primers_for_the_expression_analysis_by_RT-qPCR_of_the_mRNAs_indicated
Caption: L13A, GAPDH, and ACTB as controls. Primer sequences (5’ to 3’) are listed in **Supplementary file 1**  Primers for the expression analysis by RT-qPCR of the mRNAs are indicated
Genes (25): ACTB FBXO32 GAPDH HES1 HEY1 HEYL ID1 ID2 ID3 ID4 MFN1 MFN2 MYF6 MYH1 MYH2 MYH3 MYH4 MYH7 MYOG NOTCH1 NOTCH2 NOTCH3 NOTCH4 RPL13A TRIM63
